Paper: PMC8689002
Gene lists read by software from the paper's tables and supplementary files (Rummagene). Names were converted to human gene symbols, whatever the organism studied; row order is not kept.

Column: DataSheet1.XLSX-Supplementary_Table_1_Tears-Unnamed_6; Table1.xlsx-Supplementary_Table_1_Tears-Unnamed_6
Caption: Click here for additional data file
Genes (1465): PRAM1 HS2ST1 POU6F2 BRD10 OPRPN GLS2 CEP162 ZFP57 EPS8L1 TOP6BL MDH1 MLYCD CPT1C ZNF654 DNAH2 RGS11 GGCT ARPC2 ZNF226 MCF2L2 VTN NNT PLCL1 XPNPEP1 HNRNPC CKAP5 VPS35L NECAB2 PEPD FILIP1 KIAA2012 KCNAB1 FSIP2 ELAVL4 FGG NACC1 CAMK4 PEBP1 CACNA1E PLIN3 TSSK1B PHKB RCL1 NAMPT TRAPPC10 AHCY ALDH1A1 CD209 SKIC2 NEB DMBT1 CMPK1 FILIP1L B4GALNT3 SOD3 EZR SH3BP1 CACNG6 ITSN1 STAT3 CEP295 WDR86 PGD SERPINB10 TARM1 PSME2 PCSK4 MINAR1 NLGN2 FOXA1 CST5 CSDE1 TRAPPC3 NR1D1 PTPRM SEC14L5 TEK SORD ITGB3BP RNF207 RTTN STX7 PROX2 MAMDC4 VTI1B TNFSF13B FANCM CIDEB SDAD1 MACROH2A1 TICRR DOK7 FYB2 ENAH HSPB1 CAPG PPP1R21 NR2E3 RFXANK C17orf78 NR3C1 CPPED1 LDHA FATE1 NUCB1 TRIM2 NRBF2 TICAM2 PPP6R2 TAF15 ZNF506 KHSRP MEMO1 KIF4A SPMIP8 S100A12 PDCD6IP EPHX1 IQGAP3 GPR87 SGO2 TEX2 DPP4 STRIP1 BTRC ACVR1C SCNN1B PLS3 KRT79 FERMT2 AKR1C2 KRTCAP3 RNGTT HINT1 CATSPER2 RASA3 ANKRD34C OLR1 GNAO1 RASEF FHAD1 CNTRL FBXO16 KRT19 ANO1 PPIA TMEM156 MCUB ACTBL2 FCHSD2 SYNE1 KRT28 CREM PLS1 NCOA7 PDZD2 VILL C16orf78 SPTBN4 PEF1 YWHAB FBXO28 GIMAP2 STIL AKR1A1 PTPN11 GAPDH CAGE1 TXNRD1 SENP7 MYO16 PPP2R5A LPO TRIM24 PRCP A1BG PALMD HRNR ICE1 TSFM CCNT2 KCNH4 PRDX2 ME1 VPS13B EOGT HMBOX1 TEP1 AP5M1 IQANK1 ST14 MYH9 RAN UBA1 SHANK2 MTPN PDE1A CDC42 RALGAPA1 NRP1 PIP4P1 CAD GRIK2 ZNF793 CLIC1 ACAT2 RARRES1 ADAM18 LRRC36 CDKN2B ASAH1 TTLL2 SAGE1 CACNA2D4 MMP7 SRRM1 ESS2 VWA3B DNAH7 MESD KYNU IL22 LPIN3 FOLH1 CYP2R1 MCM7 NDRG2 KNSTRN TEX13C KIF20B PRR27 MYH13 IKBKB MYH8 GPAT4 ATP12A OSBPL6 COL12A1 SHD ANO3 S100A4 RHOG TAOK2 KMT2D GAN VPS13D PTPRQ FUT7 CHD6 CLIC6 SGTB ACTN1 HEBP2 PDE4DIP ZNF556 HIVEP1 PAM PKM FBXO31 CSNK2A2 ANXA3 FNIP2 COLEC10 CNDP2 RTL4 IL1RN YWHAG LTA4H SCEL BDH2 ISOC1 PYGL TXLNA CLASP2 CAPS2 CTTN PRDX5 MLIP SLC7A14 UPK1B UBE2O AMPD3 CFAP157 TRPM2 FRMPD1 PMFBP1 VIM APP PLLP KCNQ1 ZNF160 CWF19L2 ARID1A ANO5 SLC44A4 CCDC61 CST4 C1S SPEF2 GYG1 PAK6 SCFD1 CAMP MICU1 ZNF804A MMP15 NRAP LCN1 LRCH4 HDAC4 AGBL2 BCCIP FGB CARMIL1 TAGLN2 HCN4 KLKB1 IL6ST IL12RB1 BECN1 PHC3 POLR1B SMG1 AURKAIP1 ZNF587B STX12 PRMT5 ASPH KAT7 C9 HNRNPK RPEL1 CDK18 ACTR2 TRMT10A VRK2 PPIB DMXL2 AXIN1 NR3C2 LIMCH1 RBBP8 MYO1A GRK4 UHRF2 ABCC2 DHX9 SCAF4 GPI YEATS4 C9orf153 PON1 PPP1R9A CD74 PHF20L1 GTF3C1 PFN1 SCGB2A1 CARHSP1 PSMB10 TAOK1 C3 SULT4A1 CLSPN PACSIN2 C19orf12 SYCE3 PRPF39 IPO5 ITIH4 HK3 PTGFR IGSF10 ZBTB1 DOC2A PADI2 SNX18 DPP8 ZBTB24 PRKCSH CTSB ZNF704 ARHGEF9 KIAA1671 FAT4 SOD2 SCN5A PBX1 SERPINB12 BTAF1 CLPB KRT77 ARHGAP5 USP9Y RETNLB PPRC1 MYO9A LSM5 PRR4 KRABD3 HTRA1 STXBP5 MPDZ PTK6 PLD5 LIN9 SELENOW TAS1R3 GRINA KIAA2013 HTR3D PLCE1 WDR33 PGM2 TMEM229A LGSN NHERF2 MYO15B PLRG1 FAM186B CLEC10A POF1B SLC26A4 ORM2 ALDOA MUSK RGS9 ATRIP LYPD2 UBA7 PTPRF MTERF2 WDR7 KAZN ZFAND6 CINP EVC RPS17 OTUB1 HSPG2 TRPV4 MYRIP P4HB HSPA8 EEF2 BLK KCNH7 CAPNS1 PSME1 LCN2 KYAT1 TMC3 RAVER2 QPCT PITPNB ADH7 PSMA1 PSMB3 CUL2 MAST2 PGK1 IL3RA KIF2A EPC1 VAT1 PDXK TTLL6 GPX1 TNS1 ZNF714 CTSC CDK5RAP2 GPR149 ZG16B CEP78 S100A9 SERPINB5 GSTP1 MSLN IGHMBP2 YWHAZ RPGRIP1L USH1C CCDC154 PCDHB13 S100A8 NADK2 BAMBI PAFAH1B1 EEF1G HOXD10 ALDH9A1 APLF NET1 ARHGAP12 TSC1 HUWE1 VWF PAX4 OSBP TSGA10 UBQLN4 GPR156 ANK3 GIMAP4 SUPT20H PLCB1 DSC1 ROCK2 EXPH5 C5 MYOZ2 OR6C65 SYCP2 TNRC6C CASP12 WBP2 TBC1D30 CCDC88A RAD50 CDH23 ZNF878 ANPEP TFDP2 EDC4 SERPINC1 CHID1 TOP2A C6orf163 GNG10 ALB ACTL6B RNF213 KRT12 PWWP2A FABP5 MEPE ECE1 PCLO POC5 XRCC1 IVL PKD2 CEBPZOS TGM2 ABHD11 DPP3 SH3BGRL SLC22A14 MACF1 LDHB KRT17 ZRANB3 UNC13B DST ANKRD2 FANCI B2M RHBDF2 AFF3 ARHGEF19 CTSD SLC6A16 APOA1 DAPK2 TDRD1 DIAPH2 C1QC ZC3H7A TRAK2 MRPS18A UBALD2 SPHK2 ANKRD13A NUP205 MN1 GABRD COP1 LGALS3 PGM1 HELQ EFCAB12 TPT1 DNAJC27 FKBP15 MLH3 PCMT1 ANXA5 CCDC150 FBP1 MDM4 IL17REL RNF20 ANKRD30B ANAPC7 FRMD3 ITIH2 TRAPPC11 RBM6 CFI CENATAC BPI ZNF318 DNAH17 GAL3ST2 UTP14C SPATA31D1 SFRP1 MYRF VLDLR SMPX WASF3 LCP1 QRICH1 EFHB LOC102724197 ZNF292 PARK7 KIAA0825 TJP1 OLFM4 EIF3H PLCL2 CASQ1 STK31 PSMD6 KRT10 APOH PTGR1 AARS1 IQCC GMFG GOLM1 PADI4 FAM135A PTRHD1 UACA KRT40 SULT2A1 MYH6 LYZ VPS53 ALDH1A3 CFAP184 ABL1 B4GALT7 UIMC1 ORM1 QSOX1 CCDC68 MKX ADCY1 AHCTF1 PSIP1 ANK2 RPS4X TSPYL1 ANG ARHGDIA MRFAP1L1 RBP4 MDN1 ZNF638 STX11 KIDINS220 ZNF100 GPRC5B IFFO1 FN1 STAT5B CST1 CP LMAN1 SGK1 GSTO1 MYH7B HSP90AB1 FAM184A MTOR GLO1 KRT2 SFN GFUS TYMP MKI67 TCTN2 DCAF7 ANKRD18B TARBP1 TTC27 C6 MFF CDC16 GSN PSMA5 INPP4A C8B GHRH DHRSX HTR2C NDUFB8 CA6 CCDC15 SLC34A2 GAPDHS BACH1 KIF15 SH3RF1 NYNRIN SELENOO MIB1 SPARCL1 ZFAND4 NINJ2 NHERF1 KRT9 XRCC6 LRCH3 PSAP GRIA2 PTPN6 RGSL1 FLNA REEP4 SYNC ABCA2 AP3B1 POLR2E MYO18A FAM135B TTC16 ZFAT GPR34 SLC22A16 B4GALT5 UCKL1 PLEKHG4 LETMD1 KRT82 MYO10 CORO1A DOCK2 CLC KSR2 ALMS1 ICAM1 TGM3 SYNPO PTPN4 TCEAL6 APCS APOBEC3G WBP11 EP400 RB1 SH3BP5 ANKRD11 SMR3B KPRP GPSM1 FGA HEXB MYORG TAP2 RBL1 AGT ATP6V1A JPH3 ETS2 NOD1 SPATA21 SERPINB6 KRT5 GABRB2 CSTB CLU APEX1 L1TD1 ADAMTS16 RIBC2 ABCA13 PCNT KCTD10 SERPINA3 GCG DCD PTPN23 VHLL SELENBP1 LRRC74B IDH1 RGS14 FANCA ATIC ANXA6 OCA2 OGDH PARD3 GANAB AHSG SRRM5 KRT4 GPR179 PRSS8 TF PRTN3 LTBP4 SDF4 DCBLD1 KRT13 TEX46 DDX60L ATP6V1B2 WDFY3 GOLGB1 DPYD SCRN1 HYOU1 RNF6 SORCS2 CUL1 PCID2 XPNPEP2 SERPINF1 MRGBP CAPN2 NCF4 CXCL14 NUPR1 GPR4 OSBPL11 ZNFX1 CBR1 SNX8 KIAA0753 CALU CAMTA1 FLG2 HSPH1 COL9A3 KCNMA1 TALDO1 BACE1 VEGFB PRKDC MCM2 DPYSL3 PTPRH NAP1L4 HEATR5B TMEM131L NDUFAF6 SLMAP GARIN3 MDM2 CAP1 CKAP2 SCYL1 ZNF484 C18orf63 HPX SLPI NELL2 HSF2 ABHD14B TM2D1 CELSR3 RNF145 WRN MUC5AC GRXCR2 GUCA1B GTF2F1 PGLS CWF19L1 KRT80 THBS1 TENM2 MALRD1 PTPDC1 HMGCLL1 MTAP IRX6 SERPINF2 GTF2H1 APOB SORCS1 CACNA1S CTSG RASGRF2 RPSA TXNDC11 PIP KIF21B CD1E TRIP12 CILP PPA1 C4A APBA2 ATP6V1E1 MYO1C CEP104 TMTC2 TLN1 RPS16 GK ZNF613 LTF ANKLE2 NUP214 HMCN1 PDE6C SH3RF2 LRPPRC ACACA IQUB STAG2 ABCA12 ARMC3 BAALC BBOF1 H1-5 PITRM1 ADCYAP1R1 ANXA1 KRT78 SPMIP4 IFNA2 RBM12B RNH1 PEAK1 RAD1 MAP4K4 ECT2 CHI3L2 CCDC148 VPS8 ITIH1 RSPH1 PFKM LPA NAPRT RBM12 CNTNAP4 C4B ORC5 GRN VCL FAH RCN1 GABRR2 TAS2R43 HLA-A PSMD14 BIRC6 RGS12 USP17L7 ABCF3 CCDC83 ARLN CCDC27 HDGF NEDD9 PKP1 GPNMB ATP10D MDH2 WDR1 ARID5B CFTR SMCHD1 CAPN1 ABCD2 EXD1 ASAP2 PRDX6 GDI1 COLQ GALM FGD6 ALDOC KNG1 RNPEP LACRT CEP250 RPLP0 C1QB CALR APOA2 FSTL1 B3GNT7 NONO KRT1 UGP2 DNAH5 RIOK3 CHN2 RBL2 CFB DCLK2 CFH SMARCD2 PLEKHA5 SLC25A35 NIF3L1 NUDCD1 GC MNDA HIF1AN DTX4 S100P CCT3 BOD1 MPO CSTA PSMA4 GALNT1 MRO DHX35 PDE4B AZI2 BMP7 FLRT2 MYO9B PSMA6 HERC1 FAM50B TXNL1 LAMA3 PSMA3 HTR2A GSTM1 NSUN7 FAM240A GIT1 MAST4 ASXL3 PARP3 CCAR2 KBTBD2 PDIA4 GDAP1L1 CHI3L1 TRIM16 MAP4 AK5 SPATA2 AKAP3 TRIM56 WARS1 HSPA5 RGS7 MMEL1 RASAL2 SEC16A TTR RELL2 CNKSR2 OR56A5 CACNA1A DHX38 TYW5 USP37 FAM111A ARHGAP21 PSMA2 VPS13A TPI1 FASTKD1 WNK2 ZNF595 FIGNL1 ITGB2 MYEOV PALLD PLA2G2A EPHA4 KAT6A HP RP1 DOP1A OTOGL GASK1B PTGS2 CCDC102B CST2 SLC30A9 SH2D2A KIAA1958 SSH1 MKLN1 MTFR1L PYCARD WDR62 CDH8 ZKSCAN2 ZNF773 KRT14 CBLB DNAH1 HSD17B12 SERPINB1 PMEL OSTF1 SCLT1 VRTN VWA5B2 GAS2L2 GOSR2 XYLT1 SNX11 ZNF277 HAS2 NCKAP1 DNAH8 PPP2R5B SNX1 DLD PTX4 TPP1 NELFB SERPINA7 MTA2 DNAJC21 GPR132 DBNL UBR4 HAUS8 SMARCC1 LRRFIP1 OPHN1 NSMCE2 DLX6 PDE5A AGL PPP4R3A LRSAM1 ERCC3 TKT SLK TRIO MMP8 LXN FMOD MS4A14 YWHAQ MTM1 PNLIPRP3 OVOL1 STARD9 CAPN10 COL11A2 APOD APOE SUDS3 SCGB1D1 GALNT2 ZNF568 APPL1 BICC1 EPG5 TIPIN ADAMTSL3 PKP4 AGER TXN CEP85 EML2 SALL1 SCAND3 TPP2 ADAM20 PCDHB16 RNASET2 ARG1 LGALS3BP KCNAB2 VEPH1 NPRL3 FBXO32 KNL1 GOLGA1 BEST1 LAMB2 ZNF740 CCNL2 CLEC3B HORMAD1 PEBP4 SNF8 LRG1 NINL PTGDS DOCK7 ATM BPTF IQGAP1 BAZ2B N4BP2 CLTC ATP6V1H PGAM1 KIF4B DNAH9 CDC37 PSMB4 PRPF6 MBTPS1 ENO2 UCMA GIN1 POLDIP3 ITGAE CASP5 MMRN2 GPRIN1 CTSH CHAF1A ALDH3A1 PEG10 SPTA1 EFCAB3 NDST3 ZBTB5 KIF5B COPZ1 CDKAL1 USP14 NIPBL ASS1 LILRA6 PARP8 TDRD15 DNAH3 MSN RUBCNL SPATA31H1 CNOT2 ARAP2 CHD3 ETF1 CAT SETD1B PCDH11Y MED28 PIK3R6 ZC3H14 DENND5B ATF2 C8orf88 ZFHX3 TRIM46 POP4 PRDX1 HMSD ABL2 PLTP MFSD11 HACD3 CCDC22 TTC9 SMC3 ETV3L DYNC1H1 ARHGAP22 CARD10 LRP12 DRC5 CDKN1B SOHLH2 GDI2 SERPINA1 ATF7IP2 GRID2IP ACACB RERG SYNE2 G6PD CD14 SYNGAP1 MXRA7 OTULIN STAT5A ITPR3 AZGP1 MYO1G TNRC6B KRT24 CCT8 ANKRD62 HSP90AA1 VCP NCOA6 FNDC1 PLCD4 GPX3 YWHAH HRG HAPLN1 PHLDB3 APOA4 PTPRJ ARPC3 PLG PTH2R MMP9 ENO1 PLOD1 KRT16 NCOA2 PNP KCNJ8 TOGARAM2 GNAI2 TRIM11 ZCCHC8 HSP90B1 DBI ARFGAP2 RNASE4 FRAS1 PPFIA4 HNRNPA2B1 AKAP9 C1orf185 SRGAP1 KRT34 MEIOC SLC25A22 PFKL GNB5 GSR GFPT1 SERPING1 ZNF497 CDC50A FBXL2 AKAP8L YWHAE CFAP47 FAM204A DNAJC3 HSPA13 SSBP1 ADAMTS6 PFKP DLG4 PDIA3 GABRA1 XIRP2 EXOC5 CDCP1 AHNAK MBOAT2 SYTL5 DRC11 SLIT1 FLG AGR2 TRIM25 HELB TMEM94 DCLRE1A RAB2A VPS13C MYH14 SVEP1 SOX18 LIPC MAP10 INTS11 A2M SLC12A3 LAP3 ARHGDIB BLM TMEM214 BBS10 TTN CCDC60 LRRK2 ACTN4 NOS3 ISX TCN1 SPART MED12L PLEKHA6 MAN2B1 C1RL NFRKB CNBD2 PIEZO2 ADNP ANKRD52 OR2F2 FAM114A1 STK3 DHRS11 UGT2A3 QKI PIWIL1 LMNB1 SKIC3 ZNF829 MYO3B NSD3 DSTYK F2 PABPC1 USP32 CENPF CAPZA1 PPFIBP1 BOC DALRD3 AMBP ACAD8 DNAH12 TRIM37 APEH LRRC14B SETBP1 TIE1 LINGO2 PIGR CRNN DSP PHF19 CLPTM1 SLX4 AFM RAPGEF3 UTP4 SPRR3 GLOD4 KIF27 KIF17 MBD3L5 PLSCR4 AP5Z1 NQO1 CERT1 RASA1 RPS29 TPM4 TUBD1 MPP2 H4C1 NT5C2 HDDC2 SYSRN INTS13 TOP3A HFM1 GMDS ACSL6 CST3 RAPGEF6 DNTTIP1 CIMAP1C MICAL3 NCCRP1 FBXW10B

Column: DataSheet1.XLSX-Supplementary_Table_2_Saliva-Unnamed_6; Table1.xlsx-Supplementary_Table_2_Saliva-Unnamed_6
Caption: Click here for additional data file
Genes (1032): TOM1 DBI INTS13 ORM1 ZNF717 ANXA11 OCRL VAT1 CEP290 EPHA4 FASN RPL10A PRKCSH MYL11 HPX CPT2 CYBB ARSA OGDH BPI PTGR1 PPFIA3 EDC4 CAP1 HACE1 C3 KRT2 IGL ALDOC GPI PEBP1 CAMP PRSS8 EPS8L2 COTL1 EVPL COL6A6 GDI2 MLIP GPR156 ELN PIP FAXC UCN CDYL SERBP1 CPD DNASE2B KRT1 ZNF226 PFDN6 FBXO24 FSCN1 H1-5 PRSS1 RPL28 ARPC3 REST OIT3 SMAP1 OLIG1 DDX54 BTAF1 PRDX3 SCRN2 MACF1 TMEM214 TEX15 LRRK2 CTSD NEXMIF ANXA5 MNDA NEO1 FCHO2 SAP130 SRPK1 CA6 LDHB ANXA8 FAM193A GBGT1 PPM1B PARP11 INTS1 KRT3 LPO CALML3 EEF1D AZGP1 CPAP SMG7 GOLM1 CACNA1A CCT2 NAV1 ACTN1 GRIK1 TTN PTPRM TPT1 TSTD1 PLEKHG4B PTPRC HNRNPA2B1 SAPCD2 CDC20 DBNL THBS1 KRT6B USP34 LENG8 PDP2 ARID1B BEX1 CELF4 ADCY4 ASAH1 PTBP3 LMNA KRT17 KLK10 B3GALT2 CCSER2 RPS6 KIF1A TTR FLG2 ROCK2 SERPINB1 CLCA4 POF1B CARF KNSTRN CLU RNF20 ITGAL IGSF1 MYL6 PCSK1 FLT1 NLRP7 SNRNP40 TRPM2 ITGAM UACA ARMH3 CA10 TPI1 SLPI GRM6 LSG1 ENO1 FRAS1 XIRP1 EIF3B BASP1 HSP90B1 TSNARE1 CST1 SYNE2 PFDN5 SAA2 SMC3 SLK CHL1 HIVEP3 CCT8 SLC6A9 EPB41L5 CLIC1 LTA4H GRAMD2B RBM10 RPS14 S100A8 PGK1 SPRR2F CDHR4 MBOAT2 KCTD12 ADAMTS12 CNN2 SBSN KRT20 CNOT10 BCR PRDM5 HK3 TMPRSS11D MFF ATR CFB PLCZ1 KRT4 GSTO1 ARHGEF18 KRT6C DSG1 ZNF185 PIWIL2 KRT23 FGA GANAB PSMA1 TAF4 PYGL CACNA2D4 RYR1 GCC1 BAK1 HLA-B TMED10 ERI3 CDC42 REEP5 PRB4 AGBL5 ERP29 SIRPA ENDOU ACP7 VNN2 MAML3 RP1L1 CKAP4 NCOA7 NCCRP1 KRT72 LRRC23 PCDH15 DBT SERPINA3 PRKCQ TIMP1 KIF17 PA2G4 ALDH3A1 AHSG JAK1 DACT2 NCOA3 ATOSA RNH1 FOXP2 DIS3L2 LUZP4 KIAA1755 MGP TAGLN2 NIFK PXDN NAMPT RPS2 YAP1 VDAC2 CAST URB2 SMPD3 C11orf97 ITPKC PRDX6 EIF6 RPS20 PNP ZNF518B ZMAT3 HMGN2 NAPB OSBPL7 KANSL1L CDKL3 TIMP2 PRDX1 ATRN TXN ARHGDIB GPT2 PRDX5 TAF15 ERC2 A2M NDRG1 GJD2 ZNF8 EIF3H MX1 KATNIP GLUL SVOPL CROCC GCA GSR KNG1 HOOK2 KRT80 QSOX1 TATDN1 CRNN PGD PECR ATP5F1B LRP12 RRBP1 CALML5 SMAD2 YWHAB SLC4A1 CHI3L2 SPARCL1 RAB7A TUBA4A PPP1R18 C5orf15 KIF2B RECQL LYZ LRRFIP1 SFRP1 SSB LRRIQ1 CIMIP7 KIF2C NOTCH3 HERC1 FRMD4B G2E3 C6orf58 GBP6 ODAD1 SHPRH KRT15 PABPC5 NCOR1 CA1 APOBR NUP62 NUF2 KATNAL2 NAPA UBE2L3 CACHD1 CNOT8 KRT71 APMAP CCT4 GABPB2 CCDC68 DDX39B FARP2 HEATR1 LRPPRC SPINK5 S100A16 ZNF521 HSPA5 IFIT1 ZGPAT KLK6 GAPDH MGA ACTB FABP5 STATH HDGF ADD2 AMY2B ZG16B ALDH1A1 LGALS3 DSC1 BPIFA1 NPHS1 PIEZO2 NCOA2 PKM CSPP1 ZZEF1 NAA50 DST TWF1 SLC35B1 TTC7A DHX9 CAPNS1 GPRC5C TCN1 CCDC57 LGI2 FADS6 TXK MSN DNAH3 APOA1 KIF19 PPIL4 PRDX4 LGALS4 SYT7 ENO2 TAB2 MYO1F FKBP1C ABTB2 KRT74 DNAJA2 FAM186B GBA3 WDCP SPRR1A SERPING1 ELF2 LCP1 ZNF808 CTSL CLTC RPS13 KIF20B CBX6 SLAIN1 AICDA ADK CHSY1 BPIFB2 FCN1 DNMT1 KAT7 RYR2 LCOR ZDHHC15 ADHFE1 NHERF1 GTF3C1 S100A9 HSPB9 HBB CAPG ARHGAP32 CSTB CLOCK TNRC6C PRB3 FAP USP9Y S100A14 ANO3 CCDC184 RPS3A ABI3 KIF5B VCP GSTP1 HSPB1 LGALS7 GRIN2A DAOA INTS7 ANAPC1 ZNF804A PPIA ACSL1 KRT5 JHY DNAH17 WFDC2 RPS26 NRXN1 CNTNAP4 WDR37 DGUOK MUC5B HECTD3 AR HOPX ZFR SPATA31H1 ARG1 MARCKS PIK3R6 RGS22 HSP90AB1 RAB10 MPO ZNF227 VWA5B1 CD14 FGF7 PHKA1 CPE TMC7 CA2 GYG1 GFOD1 LCN1 B2M KLLN LMNB1 CIBAR1 LRRC27 XIAP ERO1A NPM1 ZNF536 IREB2 ABCD4 OLFM4 CTSG CASP14 PTPN13 ZSCAN20 RAB35 CD207 CDC37 SERPINB5 ECM1 ALOX12B CIBAR2 FNBP1 TKT ADGRG6 METTL21A NDUFAB1 A1BG RASA3 PADI4 EBP RPTN LGALS3BP ZNF502 AIDA IQGAP1 SERPINB3 HBD KRT82 IDH2 CALHM2 VAV3 COG6 WDR33 ZSCAN29 PPP6R1 HUWE1 TBCCD1 SEC16B XRCC3 NCOA6 ATP11C SYK KRT73 HSPD1 PDLIM1 KIAA1614 SF3B3 PNPLA8 PSMD3 VIM BDNF PPP1R3A NAA16 MBD3L5 LDHA BCL9L DNAJB1 OR5B2 CST4 KRT19 PLTP CAMSAP1 THEMIS2 ENG CCDC125 SPG11 ALDH9A1 CDC14A TBC1D4 POGLUT3 COX8A ARHGAP26 CORO2B RO60 PEF1 EMC2 KALRN CORO1A DNAH9 IDH1 CC2D2A ATP6V1E2 PRR27 PLS3 ZNF587B GATA6 PKD1L1 PLSCR1 SYNCRIP CCDC174 GIGYF2 KRT36 MDH1 CCDC181 LY6K IL1RN HEBP2 PRG4 RPLP2 CWC25 TVP23C KRT14 KHSRP TMOD3 SOD1 IKBKG CYRIB ITGA5 CPA4 TGM3 SERPINB4 USP14 FASTK HNF1A KTN1 ARHGAP21 SERPINB10 DOT1L AGAP9 FNDC11 RPLP0 LCT UNC80 ATP5F1A KRT6A MMP28 AP2M1 XRCC5 SPATA1 EPB41L1 COL26A1 CABIN1 KLF4 TIPIN DHX32 KRT24 ACTG1 EGFLAM MUC6 LAD1 EZR HIBCH LCN2 CASQ1 FGG OR13C5 GTF2H3 GRID1 FGB GDPD3 GOLGA4 HRNR ZBTB10 SPRR1B KRT76 OSTF1 TLE5 ZFP64 TCHH CLC RPL13 KRT12 BCL11A PTHLH OR4F15 CSTA C1orf116 OTUD6B ARPC2 LPA FURIN CALR SLC12A5 MED4 EXTL3 PRP4K CLIC3 IMMT FZD10 DSC2 SND1 PSPC1 EEF2 QRICH2 DSP CANX COPA PARP1 KLHL21 KPRP TRPV1 SYNE3 PRB2 RHCG PCLAF ARPC5 MRPL45 CCDC9 SNX1 TRIM29 SUV39H2 BPIFA2 ARMC8 PGLYRP1 RFX8 SFN ANXA4 DLEC1 MUC1 RPL9 LYPD3 ASAP2 DOP1A RTKN2 TEX12 TGM1 EPB41L2 CP DHODH ARHGEF9 NEGR1 ABCA13 BPIFB1 SAMTOR DYNC2H1 ZMYND8 ELANE GLI2 CATSPERT RPS24 ACTR2 TP53 CCDC148 VCL MAP3K19 SLC23A3 AOPEP S100A6 PLEC FN1 CEP250 CXXC1 TULP4 DCHS1 ATF7IP HSPA8 CAPZB WNT5B EIF2AK3 EPX SEC16A EML2 VPS13D IFIT3 CRYAB CCDC7 PRTN3 SLFN13 H4C1 WDR31 MYORG SMR3B NIBAN2 APLP1 FSD2 GC SUCLG1 DISP3 PKD2 CUL3 R3HDM2 MYO9B TXNRD2 RPL4 ST7L VTN OTOG MUC16 PAN3 S100P ORM2 MTCL1 RAI1 PCNX3 MMP8 SPINT1 NIT2 SPTAN1 LRG1 MORN3 PPIB SERPINB13 IKZF3 IFT172 KCNB2 HELQ SATL1 TMED2 C1orf167 RHOG SMTN STAT5A C6orf163 PRB1 CDKN1B CHI3L1 JUP NOB1 MLPH QTRT1 ANLN BTF3 JADE2 PRKCE DSG3 OGFR CRABP2 NEB N4BP2L2 GLRX ATXN3 TRRAP ARAP1 YOD1 CEP295NL NPAS2 WDR1 AADACL4 XPO7 SERPINA1 CREB5 ASL OXR1 CSGALNACT1 AHNAK BHLHE22 GFM2 FBXW11 BLTP1 PGM1 TALDO1 ARHGDIA ASPM ALB APIP RPS7 PADI1 MYH10 SAE1 AKAP8L ALDOA AFDN DYM UQCRC2 FLNA GGCT DOCK3 BRWD1 TF CACNA1E CALU TRIOBP OR5AC2 APBB3 EPPK1 ACTBL2 GBP5 FUT2 LTF SPRR3 PDIA3 SLC7A2 NUDC PKP4 FCGBP PKP1 GSDMA PRUNE2 EFCAB6 CD63 KRT78 NPC2 P4HB TNRC6A YWHAE CASP5 PRH1 CKMT1A ATM IDE UTRN CYBA RACK1 WDR62 GUF1 ANXA6 RPGRIP1L PSAP MUC7 PKP3 CORO1C CST3 NUCB1 GALNT5 ASCC2 SLAMF7 ADAMTS20 CBR1 SH3BP1 S100A11 AFAP1 RNASET2 MAP3K9 TMEM131L SERPINC1 ERCC3 A2ML1 IMPG1 LEMD3 TBC1D28 UBA1 CCNL1 HTR2B PFN1 NCR2 PTCH2 KRT13 TEX29 SACK1F DNAAF4 CLINT1 CAPZA1 CAT CFTR VASP DMBT1 DCD NRXN2 NCF2 ANXA1 SPTBN5 CAND2 ANKRD26 PIGR CFL1 BIRC7 MMP9 PRDX2 FAT2 AVIL PODNL1 KLHL12 NAGA SOD3 TAF1L EEF1B2 ECE1 ACTN4 MYH4 CTNNA1 TMPRSS11B YWHAG POLR3E MYO15B TMPRSS4 TMPRSS7 PPT2 KIF5A FLG IVL TERB1 SYNE1 STOM ITGB2 MAST4 GNAI2 ERCC6 SLC6A1 CST5 RPN1 SYTL2 HTN1 RPL3 PLCH2 MDH2 HRG ANXA3 ARHGAP28 RPLP1 PSMC5 KRT84 KRT31 EIF2B4 LPAR2 BMPR2 KLK1 AKAP4 STK10 AZU1 PLXNB2 HSP90AA1 PIK3CD COL6A1 CST2 YWHAZ GRN ELAVL4 NEK2 PDCD6IP DRC10 YWHAQ FOXP1 RNF170 AKAP8 KRT16 TMUB1 RPAP3 PARK7 ZNF641 SULT2B1 CRISP3 SCEL EP400 EME1 S100A12 SH3BGRL3
